Source: Rummagene, which extracts columns of genes from supplementary tables. Genes are given as human symbols even where the study used another organism, and not in the table's order.

Genes (240): ACKR3 ADGRF5 ADGRL4 AGPAT5 AGR2 AGR3 AHNAK ANGPT2 ANKRD11 AP1S2 ARHGAP28 ARHGAP42 ASS1 ATF3 ATP13A3 ATP2C1 ATXN1 AZIN1 BABAM2 BAMBI BCAT1 BCL6 BDKRB1 BICD1 BMP2K C1QTNF3 C1orf116 C5 CACYBP CALCRL CALM1 CCDC68 CCL4 CD163 CD200 CD93 CDC27 CDH3 CDH5 CDYL CEACAM5 CEACAM6 CEMIP CFAP70 CFB CFL2 CHCHD10 CHD2 CLDN5 CLEC2D CLN8 CNOT2 CNRIP1 COBLL1 COL12A1 COL15A1 COL2A1 COL6A2 CRISP3 CRYAB CSF2RB CSNK1A1 CTHRC1 CXCL11 CXCL6 DDX43 DIPK1A DKK1 DNASE2B DNER DTNA EGR4 EIF4G3 ELL2 ELP5 ENPP2 EPB41L3 ERI1 ERVH48-1 F5 FBXO25 FDFT1 FKBP1A FOXF1 FOXL2 FRK FSTL3 FUS GASK1B GCNT3 GDA GIMAP6 GJA3 GJB2 GK GNG11 GPR137B GPR65 GSTT1 HBP1 HLA-DQA1 HPN HSPA6 HSPD1 HSPH1 ICAM4 IL1B INHBA ITGAV KANSL1 KCNQ2 KDELR2 KDM2A KRT15 KRT23 KRT7 LCN2 LDB2 LEPR LMO7 LURAP1L MALL MAP1B MAPK8 MBNL2 MCAM MECOM MEDAG MFHAS1 MGST1 MMP7 MMP9 MORF4L2 MSMB MT1G MT1M MYCT1 NAP1L5 NEDD4L NFATC2 NKX2-1 NKX2-2 NLRP2 NPTN NR3C2 NR4A1 NR4A3 NRP1 NTN4 OLFM4 OSMR PCDHGA4 PFKFB2 PIAS1 PIGR PITPNB PLCXD3 PLEKHA5 PMP22 PPP1R3C PPP4R4 PRAC1 PSME4 PTPRR QKI RAB12 RAI2 RAPGEF2 RAPGEF5 RARRES1 RERE RFLNA RGS1 RGS11 RHCG RHOJ RHOT1 RNF10 RNLS RPL5 RRAD RUNX2 SART3 SASH1 SCNN1G SCRN1 SDC4 SEC14L2 SELP SERPINA3 SERPINB2 SERPINB3 SERPINB4 SERPINB7 SH2B3 SLC30A7 SLC35E2B SLC44A5 SLC4A4 SLC6A14 SNRPA1 SNX1 SNX9 SOCS2 SOX17 SOX7 SRD5A3 SRSF3 SRSF6 STC1 STRN3 TAC1 TASOR2 TCF12 TCF4 TEK TES TEX14 TFPI TJP1 TM4SF18 TMEM200A TNFSF15 TOP1 TRA2A TYRP1 UBR4 UBR5 USP12 USPL1 VNN1 VPS35 VWF WDR74 WSB1 ZBED8L ZBTB10 ZCCHC7 ZIC2 ZNF655
Column: 1471-2407-9-452-S3.XLS-Sheet2-Unnamed_2
Caption: HTself analysis of differentially expressed genes between G**3**  Additional file 3Differentially expressed genes in G3 and G4. Differentially expressed genes between G3 CD26+ cancer cells and G4 CD26+ cancer cells were identified by HTself. Genes with ≥8-fold difference in expression are listed  Click here for file

Genes (139): A2M ADD3 AFF3 AGPAT5 AGR2 AGR3 AGTR1 AKAP7 ALDH1A1 AMACR ANPEP ARHGEF10 ARL14 ATF3 ATP8B4 BABAM2 BMP6 C5 CAVIN2 CDK6 CDKN2A CEACAM5 CEMIP CEP85 CGA CHRM3 COL25A1 COL2A1 CPM CRISP3 CRYAB CTSB CYYR1 DCLK1 DDX43 DLX1 DLX2 DNASE2B DPYS DTNA DUSP5 EFS EGFR EGR4 ELAVL2 ENPEP ERG ERICH1 F5 FDFT1 FGL2 FLI1 FZD8 GBP1 GBP2 GCNA GCNT3 GDA GMDS GRM7 HLA-DMB HLA-DQB1 HLA-DRB1 HPN HS6ST2 HSPA6 HSPD1 ICAM4 IDO1 IFIT1 IFITM1 IKZF5 IL24 INHBA KCNG3 KCNH8 KHDRBS3 KMO LEPR LOX LSAMP LURAP1L MICU3 MIMS1 MME MMP1 MMP10 MMP12 MSMB MTCL1 NABP1 NAT1 NEFH NEO1 NIPAL3 NLRP2 NSUN6 OR51E2 P2RY1 P3H2 PCDHB10 PI15 PRIM2 PTPRR RFLNA RGS17 RGS20 RLN1 RLN2 RNASE4 RRAD RUNDC3B RUNX2 SDK1 SLC14A1 SLC22A1 SLC7A11 SOX7 SQSTM1 SV2B TDRP TEX14 TMEM200A TMEM217 TMEM45B TMT1A TNFRSF19 TNFRSF21 TNFSF15 TOX TOX3 TRIM58 TRPM4 TYRP1 VGLL3 WIF1 XAF1 XDH ZNF165
Column: 1471-2407-9-452-S1.XLS-Sheet1-Unnamed_2
Caption: expression between CD26+ G3 cancer cells and CD26+ luminal cells analyzed by HTself identified **1**  Additional file 1Differentially expressed genes in cancer. Differentially expressed genes between G3 CD26+ cancer cells and CD26+ luminal cells were identified by HTself. Genes with ≥8-fold difference in expression are listed. Entries in green were previously reported in other public datasets. ESTs are highlighted in tan. Wnt pathway genes are highlighted in yellow  Click here for file

Paper: PMC2809079
